Gene lists read by software from the paper's tables and supplementary files (Rummagene). Names were converted to human gene symbols, whatever the organism studied; row order is not kept.

Genes (245): RFTN1, PTGES2, ATP8B2, SLC2A11, CDYL, ADSS1, ADGRV1, BAZ2A, EXTL3, PHF21A, RIGI, PBX3, ANKRD17, PYM1, EML1, ZNF292, PIAS3, SLC11A2, NT5C2, CASP8, PLEKHA7, FAM20C, EPS8L1, PRTG, PRSS22, AP4S1, RREB1, C19orf47, TTC7A, NARF, USP39, MBTD1, KCTD2, NFE2L2, METAP1D, DGKA, ST8SIA4, MAF1, ZNF331, PPP3R1, PWWP2B, GPBP1, AKAP11, MAPK14, RALBP1, CCDC57, NCOR2, INSYN1, TSC22D1, MAPRE2, C20orf96, ASAP2, C6orf132, PLEKHG6, RPS6KA3, ELOC, ZMIZ1, TCAIM, FBXO25, BRWD1, ZNF653, HIP1, CDK19, SYTL5, TEDC1, GTF2IRD1, OSBPL9, PTOV1, LRRFIP1, FAM199X, MCC, CENPT, FAM228B, HK1, ABR, NCOA7, RIPK1, CHD3, ACTR5, STARD10, SPRED2, FURIN, ADGRL1, UBE2D3, SQSTM1, SLCO3A1, PLEKHH1, C2, TFG, SIAH1, SOCS4, CHEK1, ADAMTS9, TSC22D3, CCDC88C, GATAD2B, CMTR2, SNX10, TMEM79, ARHGEF1, ZNF652, IQSEC1, USP2, MCF2L, PEPD, MYO1C, NEURL1, PRPSAP2, TNIP2, NREP, TGM1, SHISA5, RAPGEFL1, GALNT7, GPD2, SEC14L1, PLCG1, NCK2, ACOX3, FOXO3, UBE2E1, RUSC2, FBXW7, RGS3, SFXN5, TRMT10A, DNAJC6, UIMC1, CAPNS1, SLC6A9, EPC1, ADA, BRPF3, DLG3, PTPA, ARHGAP4, GCLM, CASZ1, WDR45, FUS, CAPN1, SDC1, HSPA9, RTTN, MBNL2, CAMK2N1, RANBP9, NEBL, MPHOSPH10, PXDN, TMEM63B, MRPL18, TMEM9B, SLC2A10, CRISPLD2, UBQLN4, SLC4A2, RHOU, SNAPC3, SLC9D1, MB, HSD17B11, TPRA1, PRRC2B, ST6GALNAC6, OXR1, CHMP7, FBXO7, ELAC2, LBX2, GRB14, TRIM28, NDRG1, CTBP2, RBM3, CERK, SFR1, KCTD15, USP54, NDUFAF4, PHACTR4, LARP1, SCYL2, CFAP68, SCARB2, C1orf21, TPM1, STAU1, WWC1, RCAN1, GORASP1, NACC1, MB21D2, MLLT10, GEN1, B3GNT2, PHF23, ZBTB35, ARHGEF3, SLC44A2, EFNA3, CFLAR, TBCB, PAIP1, LIMK2, TTC9, NQO2, AKAP9, SNRNP70, ARID2, SCAND3, TNFRSF10C, FGGY, TJP3, MIA2, ANK3, ODF2, BCL7B, BCORL1, SOCS6, KAT6B, ITGB5, UBL3, FUT9, CDK16, CAST, SUSD6, ITGB4, PUM2, XBP1, SMAD3, NRCAM, NCOA2, TBC1D1, EIF5A, DST, YY1AP1, JMJD1C, CASP7, SPIDR, TAF6, OSBPL10, PLCH1, EFHD1, SIPA1L1
Column: 13059_2022_2728_MOESM2_ESM.xlsx-S3_AlternativeTSS_ZF-D3A-wt-Gene
Caption: methylation levels only show 1% increase in Dox samples compared to noDox (Additional file **2**)  Additional file 2: Supplementary Table S1: WGBS stats, S2: Promoter DMRs, S3: Alternative TSS in ZF-D3A-wt, and S4: Alternative TSS in ZF-D3A-mut

Genes (19): TBL1X, ZC3H11A, TCAIM, ELOC, NCOR2, FGGY, SLC5A6, THADA, CDK19, MCF2L, TRMT10A, DLG3, HSD17B11, OXR1, NCOA7, TARBP2, SUPT3H, RALBP1, PARD3
Column: 13059_2022_2728_MOESM2_ESM.xlsx-S4_AlternativeTSS_ZF-D3A-mut-Gene

Paper: PMC9316731
